Source: Rummagene, which extracts columns of genes from supplementary tables. Genes are given as human symbols even where the study used another organism, and not in the table's order.

Genes (9): KCNE3, LAMP2, PKP2, DSP, MYBPC3, GAA, TNNI3, MYH7, PTPN11
Column: fcvm-12-1541651.nxml-Table_3-Gene

Paper: PMC11994607
